Paper: PMC11317381
Source: Rummagene, which extracts columns of genes from supplementary tables. Genes are given as human symbols even where the study used another organism, and not in the table's order.

Column: fphar-15-1395160.nxml-TABLE_5-Target
Genes (5): ANTXR2 CD44 EZH2 HIF1A YAP1

Column: DataSheet4.PDF-0-Unnamed_0
Genes (28): AHSG ARID1A CDKN1A CDKN1B ESR1 FAS GREB1 GSTM1 GSTT1 HLA-C HNF1B HOXA11 IGF1 IL15 IL1A LHB MCM2 MME MUC1 PCNA PTEN RELA SERPINE1 STAR TGFB1 TNF VCAM1 WNT4

Column: DataSheet4.PDF-0-Unnamed_1
Genes (28): AR ARNT C5 CCL2 CDKN2A CXCL12 EMX2 FASLG FGF2 FLT1 GALT HGF HLA-DRB1 IGFBP1 IL18 IL2 KLF9 LTA MAPK1 MCM7 MMP3 NTRK2 PAEP PGR PIK3CA PPARG THOC6 TP53

Column: DataSheet4.PDF-0-Unnamed_2
Genes (30): ACE CDH1 CGA CSF1 CTNNB1 CTNND1 CXCL1 CYP19A1 CYP1A1 EGF EGFR FCRL3 FOXP3 HPSE IL1R1 IL1R2 IL6 KRAS LEFTY2 MLH1 MMP2 MMP9 NAT2 NFKB1 PLAU PPP2R1A PTPN22 TLN1 TNFRSF11B VDR

Column: DataSheet4.PDF-1-WT1
Genes (28): BIRC5 CCL11 CCL25 CCR5 CDH2 CREB1 DEFA1 EED GDF15 GHRL HDAC1 ID4 IL27 ITGA6 KRT20 MKI67 MOAP1 MPO MST1R MTHFR PDGFA SMAD3 SOD1 SULT1E1 TERT TET2 TNFSF13B TRPV1

Column: DataSheet4.PDF-1-BDNF
Genes (30): ARSH BGLAP BRCA2 BSG C3 CD40 CD40LG CSMD1 ERBB2 FGF1 FOS HMOX1 IDO1 IL1RAPL2 KRT19 LMNB1 MAPK8IP1 MTOR MYC NFE2L3 NODAL NPY PDCD1 POU5F1 PTGER4 RBM43 SERPINF1 SMAD2 STAT3 TIMP3

Column: DataSheet4.PDF-1-DNMT1
Genes (31): ADAM17 ADIPOQ ADM AKR1C3 AOAH BCL6 CD82 CYP24A1 F2 FKBP4 HMGB1 IGF2 IL2RB IL32 ITPK1 KISS1 LGALS3 MET MMP13 NGFR NOTCH1 OR1D2 PHB1 PPARGC1A S100A4 TET1 TH TNFSF10 TRAF1 XRCC4 YAP1

Column: DataSheet4.PDF-1-CLDN4
Genes (28): ACP1 ANG AXL BRAF CCL21 CFL1 CXCL10 CXCR2 CYP2E1 DRD2 FGFR1 GNPTAB HLA-DQA1 HNRNPA2B1 ITGB1 MUC4 NR3C1 NTRK1 OR1G1 PDE1C PGRMC1 PTGDR RNF144B SERPINC1 SMAD4 TEK TNFRSF10B YBX1

Column: DataSheet4.PDF-1-ANGPT2
Genes (35): AGTR1 AMHR2 APOE BAD CCNB1 CSF2 DES DNMT3A DNMT3B ERCC2 EZH2 EZR FOXP1 FSHB FST HLA-DPB1 IL1RAP IL5 IL6R JUN LTF MAPK3 MICB MST1 NAT1 NRP1 RND3 STAT4 TAGLN THBS1 TWIST1 TXN VEGFC WFDC2 ZBTB40

Column: DataSheet4.PDF-1-OGG1
Genes (32): ACTC1 ANGPT1 BCL2L1 CLDN3 COX5A CRIPTO CXCR1 CXCR4 F2RL1 GATA6 IGFBP3 IL12B IL13 INHBA IRF5 KSR2 METTL3 MICA MMP14 PAX8 PROK1 RETN RHOA RHOU RUNX3 SERPINA6 SORCS1 SRC TXNIP TYMP UCN VIP

Column: DataSheet4.PDF-2-PTK2
Genes (33): CALCA CCNA2 CD274 CD79A CDC42 CDH3 COL18A1 EIF4EBP1 ENO2 EPO ERCC5 GDF9 HNRNPC HNRNPF IGFBP7 IL33R KLF11 NDUFA13 NME1 PAPPA PTP4A3 RARRES2 RPL5 S100P SEMA3C SNCG STIP1 TCF21 TFF3 TLR3 TNFRSF21 TSLP USF1

Column: DataSheet4.PDF-2-TACR1
Genes (35): ALOX15 CD163 CD200 CDH12 CDK1 CDK6 CDKN2B CNTF CRP CTSB CX3CL1 CXCR3 DDX6 IL6ST KITLG KLRK1 KMT2A KRT8 LDHA LGR5 MAP1LC3A MAPK14 MUC2 NRIP1 OPRM1 PLK1 PTGES RPS27A SEPTIN9 SOX2 TET3 TF TGFB1I1 U2AF1 USF2

Column: DataSheet4.PDF-2-HRAS
Genes (34): AFM AGER CCR8 CSNK1A1 EDN1 EIF2AK3 EIF3E ELANE EPCAM EPHX1 ETS1 FEN1 FSTL3 GH1 HMGA2 HSPD1 ID2 KIR3DL1 LGALS9 MDK METAP2 MSI1 PAK1 PARK7 PDCD6 PGRMC2 PTPRD ROCK1 SIRT3 SLC18A3 SNRPD2 SORBS1 TMOD3 TP63

Column: DataSheet4.PDF-2-MIR155
Genes (38): ABCC4 ACVR2A ADA CCL19 CCR2 CEBPA CKAP2L DNMT3L ENG EPRS1 ERVW-1 HLA-DQB1 HSD3B2 IGFBP4 ITGBL1 KIR2DL3 KIR3DS1 LAMC2 LHCGR MMP12 NCOR2 NECTIN4 NOS2 NR1H2 PCDH17 PDYN PGM1 RAF1 S100A13 SHBG SLC6A4 SOD2 SRD5A1 STUB1 TGFBR1 TRIM24 XRCC5 ZEB1

Column: DataSheet4.PDF-2-MIR15A
Genes (31): ABCG2 AIF1 ANXA1 C9 CAT CBX3 CCL3 CD69 CHI3L1 CTSD DCN EDNRA ERN1 GREM1 HMGA1 IFNA2 MMP24 NFKBIA NLRP3 NRP2 NUMB PF4 PRDX6 ROCK2 S100A6 SDC1 SERPINA1 SHC1 TLR2 USP10 XRCC3

Column: DataSheet4.PDF-2-MIR506
Genes (32): ACKR3 AGR2 AKAP13 AKR1C1 CASP9 CCR9 CLOCK CLU DDX39B EIF4E EPOR FGA GJA1 HTRA1 INHA IRS2 ITGAV KIR2DS5 LCN2 LOXL4 PHB2 PRDM1 RACK1 RPLP1 RPS23 SPINK1 STAT6 STK4 STOML2 SYP UCHL1 VCAN

Column: DataSheet4.PDF-3-TRN-GTT2-6
Genes (11): AURKA BNC2 CLCN3 CNR1 EEF1D HNRNPH2 ITGA5 KLF12 NR5A2 P2RX3 TBX4

Column: DataSheet4.PDF-3-ADH5P2
Genes (12): AURKB CXCL6 FCGR3A HAVCR2 IDH1 IL17RE LIMK1 NAT10 PROKR1 RPL8 SDC4 SELE

Column: DataSheet4.PDF-3-TRN-GTT2-1
Genes (13): BDKRB1 CBR1 DUSP2 HMOX2 IL25 ISG15 LAMB1 MAPK9 MRPL28 NCR1 PLG SNAI2 SYNCRIP

Column: DataSheet4.PDF-3-TRN-GTT2-5
Genes (12): CD55 CD63 EEF1A1 FIP1L1 GCN1 IPO13 ITGA2 LAMA1 PEMT SLIT3 TNC TTC39B

Column: DataSheet4.PDF-3-UBA52P1
Genes (11): ANTXR2 CASP8 FABP4 FKBP5 HAMP KNG1 MYH11 NRN1 RARRES1 STOM TFDP1

Column: DataSheet4.PDF-3-TRN-GTT2-3
Genes (12): ALYREF BDKRB2 CHCHD2 CSF3R GATA2 HDAC2 LAMC1 NPSR1 PRPF8 RECK SIRPA TRB

Column: DataSheet3.PDF-0-Unnamed_0
Genes (40): ACACA ACER2 ACHE ADRA2C AVPR1A CCND1 CCNE2 CNR1 DHCR7 DUSP3 ELANE HCRTR1 HSD17B1 HTR2B HTR3A HTR7 ICMT KCNA5 KCNN1 LPAR2 MDM2 MET MKNK1 MPEG1 NR5A2 PDK1 PIK3CG PIM2 POLK PRKCG RARB RBP4 RORB SAE1 SCD SPHK1 TRPM2 TRPM8 TSPO VDR

Column: DataSheet3.PDF-0-Unnamed_1
Genes (42): ACACB ADORA1 ADRA2B AKR1B1 ASAH1 ATR AXL CDC7 CDK5R1 CNR2 CSTA CTSL CXCR2 CYP24A1 GPR34 GPR88 HMGCR HPGD HSD11B1 HTR6 KCNN2 LPAR3 MDM4 MERTK NR1I3 OXER1 PABPC1 PI4KB PIK3CB PLA2G2A PPP1CA PRF1 PRKCA PYGL QDPR RAD52 RORA S100B SHBG SLC1A3 TGFBR1 UNG

Column: DataSheet3.PDF-0-Unnamed_2
Genes (41): AGPAT2 C5AR1 CALM1 CDK1 CDK2 CFTR CYP19A1 ESR1 FAAH GGPS1 HCK HCRTR2 HSD17B2 KDR LPAR1 LRRK2 LY96 MMP2 MMP25 NPY5R P2RX3 P2RX7 PDE10A PDE1A PDE7A PHLPP2 PIK3CA POLH PRCP PRKCD PSMB5 RARA RORC SIGMAR1 SLC6A4 SLC9A1 SORD SPHK2 TERT TLR8 TTR

Column: DataSheet3.PDF-1-S47A1
Genes (39): ADH1A ADRA1A AKR1B10 BACE1 CDK8 CECR2 CHEK2 CHRM2 CLK4 EPHX2 ERN1 ESR2 FCER2 FGF2 GLB1 GPR55 HDAC2 HSD11B2 IL1B ILK IMPDH2 JUN MAOA MCHR2 MMP7 MTNR1A NOD2 NR0B1 OPRM1 PDE3A PIN4 PLAA QPCT RBBP7 ROCK2 TGM3 TNFRSF1A TRPA1 XBP1

Column: DataSheet3.PDF-1-T2R31
Genes (38): ADAM9 AHR ALOX15 ANPEP AOC3 APP BCAT2 BDKRB2 CA13 CA7 CHRM3 CHRNA4 CXCL12 CYP2C9 F10 FGFR1 GBA1 GPR139 HDAC3 HDAC7 HTR5A IL2 JAK2 KEAP1 MAG MMP13 MTNR1B PDE4A PGK1 PKN2 RCE1 SUZ12 TBXAS1 THRB TOP1 UGCG VEGFA XPO1

Column: DataSheet3.PDF-1-TBB1
Genes (40): ABCB1 ABCC9 ADRA2A ALOX12 CA2 CA6 CD38 CTBP2 DYRK1A FNTB GAA GCK GRIK2 HDAC4 HTR1A KIF11 KLK14 MEP1B MYLK NAAA NAMPT NOS1 NR1H4 PARP1 PARP2 PDE4B PDE4D PDGFRB PER2 PPIB PRKCZ SENP1 SLC29A1 SLC5A2 SRC SRD5A1 TACR1 TBXAS1 TLR7 TTK

Column: DataSheet3.PDF-1-TF
Genes (42): ADK BACE2 BRD2 CA1 CA4 CCR2 CDC25B CFD CYP1B1 DYRK2 EDNRA F2 FOS FYN GBA2 GRIK1 HDAC1 HDAC8 IKBKB IKBKG KIT KLF5 MAP2K1 MIF MPO NOS3 OPRL1 PABPC1 PDE4C PDE9A PDF PPID PTPRCAP SENP6 SIRT2 SLC16A1 TH TK1 TOP2A UPP1 VHL YES1

Column: DataSheet3.PDF-1-TY3H
Genes (39): ADAM17 ADH1C ADRA1D AREG BAZ2B BCL2L1 CA5A CCR1 CYP1A1 CYP21A2 DYRK1B EED EGLN1 FLT4 FUCA1 G6PC1 GPBAR1 GRM4 HDAC6 HTR1B JAK1 KDM5B KLK5 MAP3K20 MITF NFKB1 NR3C2 NTRK1 PDE3B PDGFRA PIP4K2C PLK3 PPIA PRSS1 PTAFR RASGRP3 SCN9A SENP7 TUBB1

Column: DataSheet3.PDF-1-TYDP2
Genes (36): ADRA1B ALK BMP1 BRD3 BRD4 CA12 CA3 CHRM4 CHRNB1 CLK1 CSF1R CTRC ERBB4 FLT3 GRIA1 HCAR2 HIF1A HKDC1 HTR1D IGFBP3 JAK3 LNPEP LYN MARK1 MMP12 NQO1 PAK4 PDE1B PLK2 PMM2 RBBP9 RPS6KA3 SLC28A2 SLC5A1 TAS2R14 TGFBR2

Column: DataSheet3.PDF-1-VMAT2
Genes (36): ABCD2 ABCG2 ALPL BAZ2A CA14 CA5B CA9 CCNC CHEK1 CHRM5 CHRNA3 CREBBP CSNK2A1 CYP2C19 DRD4 ERCC5 FGF1 GCGR GRK5 HPSE HSP90AB1 KCNE1 MAPT NLRP3 P2RY12 PHOSPHO1 PKM POLB PSEN2 RBBP4 REV1 SELL SLC5A4 TEK TRPC6 TRPV4

Column: DataSheet3.PDF-2-AKR1C3
Genes (29): ABCC8 ADCY5 BIRC2 CDC25A CHRNE CTSS CXCR3 DNM1 DPP9 DUT EPHA7 ERCC1 ESRRB FPR2 FTO HSP90B1 KDM4A MCL1 MME NEK6 P4HTM PLCG1 PRMT6 PTPRC SERPINE1 SRD5A2 STAT6 TNF TNKS2

Column: DataSheet3.PDF-2-CYP1A2
Genes (30): APEX1 BRD9 CCR5 CD69 CES1 COMT DAO EPHB3 ESRRG IGF2R IGFBP2 IMPDH1 INSR KDM4D MGA MPI MTAP NEK1 NOX4 P2RX4 PLEC PREP PRMT8 PTPN2 RPS6KA2 ST6GAL1 THRA TRPV3 TTL TUBB3

Column: DataSheet3.PDF-2-TAAR1
Genes (35): ADCY1 AGTR1 AKR1C2 ALDH5A1 ATP12A BCL2 CASR CBR1 CCR8 CDC25C CSNK1G2 CSNK2A2 CTSD CYCS EPHA2 EPHB1 ERAP1 EZH2 FOXO1 GLI2 GLRA3 GUSB HRH1 IGFBP4 KDM1A KDM4E MGMT MST1R MYOC NR4A2 NSD2 PIM3 PRMT1 SLC18A3 TRPM5

Column: DataSheet3.PDF-2-C1R
Genes (34): AKR1C1 ATM CSNK1D CTSH DCTPP1 DUSP1 EIF4H EPHA1 EPHB2 FAP GABRG2 GLRA2 H1-0 HAO1 HEXA HTR1E HTR1F IGFBP5 IRAK4 KDM5C NDUFAF1 NMUR2 NR4A1 PASK PBK PITRM1 PTGER2 RPS6KB1 SERPINE1 STK3 TPMT TRAP1 UQCRB XDH

Column: DataSheet3.PDF-2-KAT2B
Genes (30): AADAT ACKR3 AKT2 BHMT CASP3 CCNE1 CES2 CISD1 DAO DAPK2 DPP7 EIF2AK3 EPHA5 ERAP2 ERCC4 FADS1 HCAR3 HEXB HRH4 IGFBP6 KDM4C LDHA P2RY14 PLA2G7 RARG ROCK1 RXRB STK26 TADA2B TBXA2R

Column: DataSheet3.PDF-2-TYMP
Genes (31): AGTR2 BRS3 CELA1 CHUK DPP4 ELAVL1 EPHA4 ESRRB GRK2 HDAC5 HDAC9 HMOX1 HPGDS IL6 KDM2A LDHB LTB4R MELK PDCD4 PDK3 PDPK1 PKN1 PTGER3 PTPN6 RPS6KA5 RXRG SLC18A2 SLC6A9 SQLE TADA2A TYR

Column: DataSheet3.PDF-2-TNKS
Genes (30): ALDH2 AMY1A ATP4B C6orf58 CDK9 CYP51A1 DPP8 DUS3L ECE1 EPHA3 EPHA8 ESRRA FOLH1 HCN4 HNF4A KDM3A LIMK1 MAP2 MYG1 P2RX1 P4HA1 P4HB PDK4 PLA2G1B PNMT PNP PRKD1 PTPN11 RXRA XIAP

Column: DataSheet3.PDF-3-MRP1
Genes (12): ADH5 CMA1 CYP3A4 FBP1 GLO1 HPD HSD17B7 HSPA8 KCNB1 OPRK1 RHOA UGT2B7

Column: DataSheet3.PDF-3-OX1R
Genes (14): ALKBH3 BTK CAPN1 CASP8 GPER1 IDO1 IKBKG MAP3K5 NADK NOX1 NRP1 PRMT3 SERPINA6 TNNI3

Column: DataSheet3.PDF-3-OX2R
Genes (13): ACLY CASP7 CETP LGMN MAP3K11 NAT1 PAM PPM1B SIRT1 SLC10A1 SLC10A2 SLC5A11 TNNT2

Column: DataSheet3.PDF-3-CHRNB4
Genes (13): ABCC4 AKT1 ALPG CALCA CCND3 CXCR1 EDNRB FDFT1 GABBR2 HSPA5 HTR4 MKNK2 PPP1CC

Column: DataSheet3.PDF-3-ABCC1
Genes (12): ACP3 CHEK1 G6PD GABRA5 GZMB LIPC MAPK3 MAPK9 PLA2G10 PRKACA SLC2A1 TACR2

Column: DataSheet3.PDF-3-SLC47A1
Genes (11): CASP1 CPT1A HK2 HRH3 NFKBIA PPARD PPP5C SLC37A4 TACR3 TSHR UTS2R

Column: DataSheet3.PDF-3-OPRD1
Genes (8): CCR9 CD22 GRIN1 HK1 LIPG RELA TNNC1 TYK2

Column: DataSheet5.PDF-0-Unnamed_0
Genes (37): ADA AHR ALOX15 BCL2L1 BDKRB2 CASP1 CCR5 CDC42 CDK1 CETP DRD2 EDNRA EIF2AK3 ERBB2 FGFR1 FOS HSD17B1 IL6 MAPK14 MAPK9 MET MIF MMP1 MMP14 MST1R NAT1 P2RX3 PIK3CA PTGS1 SHBG SLC18A3 SRC STS TEK TYK2 TYMP XDH

Column: DataSheet5.PDF-0-Unnamed_1
Genes (36): AKR1C3 AURKA BCL2 CASP8 CD69 CXCR3 CYP19A1 CYP2C19 EED EPHX1 ERN1 ESR1 ESR2 EZH2 HSD17B2 HSD17B7 IL1B JUN KDR LDHA LIMK1 MMP3 MMP7 MMP9 MPO MTOR NOS2 NRP1 PTGES ROCK2 S1PR1 SIRT1 STAT6 TRPV1 VDR VEGFA
